Paper: PMC11955476
Gene lists read by software from the paper's tables and supplementary files (Rummagene). Names were converted to human gene symbols, whatever the organism studied; row order is not kept.

Column: Table1.xlsx-Table_S1-Table_S1_631_ARGs_expression_between_normal_and_tumor_esophageal_tissues
Genes (602): ACLY, ACP1, ACTB, ACTN4, ADAM12, ADAMTSL1, ADCY10, ADGRG1, ADH5, AFAP1L1, AFP, AGK, AKT1, AKT3, ALDH1A1, ANGPTL2, ANXA2, ANXA5, APOBEC3G, AR, ARHGDIA, ARHGEF28, ARVCF, ATF2, ATF4, ATOH8, ATP2A3, ATP6V1F, ATP6V1H, BAG1, BAG4, BAK1, BAX, BCAR1, BCL10, BCL2, BCL2L1, BCL2L11, BCL2L15, BID, BIRC2, BIRC5, BLNK, BMF, BMI1, BMP7, BRAF, BRCA1, BRCA2, BRD4, BRMS1, BSG, BST2, BUB1, BUB3, C5AR1, CALR, CAMTA1, CAPNS1, CARD10, CASP10, CASP14, CASP2, CASP3, CASP6, CASP7, CASP9, CAST, CAT, CAV1, CCAR2, CCDC178, CCDC80, CCT5, CD151, CD24, CD274, CD36, CD44, CD63, CD99, CDC25C, CDC42, CDCP1, CDH1, CDH2, CDH3, CDK1, CDK11A, CDK11B, CDK2, CDKN1B, CDKN2A, CDKN3, CDX2, CEACAM1, CEACAM3, CEACAM5, CEACAM6, CEACAM8, CEBPB, CEMIP, CENPF, CFLAR, CHEK2, CHI3L1, CHUK, CLDN1, CLDN18, CLDN6, CLIC4, CLPTM1, CLPTM1L, CLU, CMA1, COL13A1, COL17A1, COL4A2, COPS5, CPEB2, CPT1A, CRABP2, CRYAB, CRYBA1, CSF1, CSF1R, CSF2, CSK, CSNK2A1, CSPG4, CTBP1, CTNNA1, CTNNB1, CTNNBIP1, CTNND1, CTTN, CXCL1, CXCL12, CXCL14, CXCL8, CYCS, DAP3, DAPK2, DFFA, DGAT2, DIABLO, DLK1, DNMT1, DOK2, DUSP4, E2F1, EDAR, EDNRA, EEF1A1, EEF1A2, EEF2K, EFHD2, EGF, EGFR, EI24, EIF3D, EIF4EBP1, EIF4G2, ELANE, ELAVL1, ELK1, EP300, EPHA2, EPHB6, ERBB2, ERBB4, ETS1, ETV4, ETV7, EZH2, EZR, F10, F2RL1, F9, FADD, FAS, FASN, FBLIM1, FGF1, FGF2, FLNA, FN1, FOSL1, FOXA1, FOXC2, FOXO3, FOXP1, GATA6, GLI1, GLI2, GLO1, GLUD1, GNE, GRB2, GSK3B, GSN, GZMB, HDAC6, HGF, HIF1A, HK2, HMGA1, HMOX1, HOXA10, HOXA9, HRC, HSP90B1, HSPA1A, HSPB1, HTRA1, HTRA2, HTRA3, ICAM1, ID4, IFI27, IFI6, IFNG, IGBP1, IGF1, IGF1R, IGF2, IGFBP3, IGFBP5, IKBKE, IKBKG, IKZF3, IL10, IL17A, IL1A, IL1B, IL1RAP, IL2, IL4, IL6, ILK, INHBB, INSR, IRF6, IRS1, IRX1, ITGA3, ITGA4, ITGA5, ITGA6, ITGA8, ITGAV, ITGB1, ITGB1BP1, ITGB3, ITGB4, ITGB5, ITPRIP, IVL, JAG1, JUP, KDM3A, KEAP1, KHSRP, KIF14, KIF18A, KIF2A, KITLG, KL, KLF12, KLF4, KLF5, KMT2A, KRAS, KRT10, KRT14, KRT15, KRT17, KRT18, L1CAM, LAMA1, LAMA3, LAMA5, LAMB1, LAMB3, LAMC1, LAMC2, LATS2, LDHA, LEF1, LGALS1, LGALS3, LGALS8, LIF, LMO3, LPAR1, LPCAT1, LTA, LTB4R2, LTF, LYPD1, MAD2L1, MAOA, MAP1LC3A, MAP2K1, MAP2K3, MAP2K4, MAP3K1, MAP3K14, MAP3K7, MAP3K8, MAPK11, MAPK14, MAPK3, MAPK8, MAVS, MCL1, MDK, ME1, MEGF11, MERTK, MET, MGAT5, MIA, MMP11, MMP3, MMP8, MMP9, MNX1, MOB2, MPO, MRTFA, MSLN, MST1, MTA1, MTDH, MTOR, MUC1, MUC13, MUC4, MYBBP1A, MYH9, MYO5A, NAMPT, NCOA3, NDN, NDRG1, NFE2L2, NFKB2, NGF, NGFR, NKX2-1, NKX3-1, NME1, NMU, NNT, NOS2, NOS3, NOTCH3, NOX4, NQO1, NR4A2, NR4A3, NRAS, NRF1, NRP1, NTF3, NTF4, NTRK2, NTRK3, NUDT1, NUMBL, OAS2, OCLN, OLFM3, PAK1, PAK2, PAK3, PAK4, PAK6, PARK7, PARP1, PBK, PCNA, PDCD4, PDCD6IP, PDGFB, PDGFRA, PDGFRB, PDK1, PDK4, PDPK1, PECAM1, PELP1, PF4, PHLDA1, PIK3C2B, PIK3CA, PIK3R1, PIMREG, PIN1, PITPNC1, PLAT, PLAU, PLAUR, PLK1, PLK4, PML, PON2, PPARG, PPM1F, PPME1, PPP1R13B, PPP2CA, PPP2R1A, PPP2R2A, PPP2R2D, PPP2R5A, PRDM1, PRDX4, PRDX6, PRG2, PRKAA1, PRKAA2, PRKACA, PRKCA, PRKCI, PRKD1, PRNP, PRPF8, PRSS3, PTEN, PTGS2, PTHLH, PTK2, PTK2B, PTK6, PTK7, PTPN1, PTPN11, PTPN12, PTPN3, PTRH2, PXN, PYCARD, QSOX1, RAB25, RAB27A, RAB27B, RAB5A, RAC1, RAC3, RAD9A, RAF1, RALGDS, RANBP9, RAP1A, RB1, RBFOX2, RBL2, RBP1, RHOA, RHOB, RHOC, RHOD, RHOG, RHOQ, RIPK1, ROCK2, ROR1, RPS6KA1, RPS6KB1, S100A10, S100A11, S100A7, S100A9, S1PR1, SALL4, SATB1, SDCBP, SEMA7A, SERPINA1, SERPINB1, SERPINB5, SERPINE1, SESN1, SESN2, SESN3, SETD2, SFRP1, SGK1, SH3GLB1, SHC1, SIK2, SIRPA, SIRT1, SIRT3, SIRT6, SIX1, SKI, SKP1, SKP2, SLC2A1, SLC39A6, SLCO1B3, SLPI, SMAD1, SMAD3, SMAD7, SMARCB1, SMPD1, SNAI1, SNAI2, SNAI3, SNCG, SNX1, SOD2, SORT1, SOX9, SP1, SPHK1, SPIB, SPINK1, SPOP, SPP1, SPTA1, SRC, SRPX2, SRSF3, SSX1, STAT1, STAT6, STK11, STRN4, STX2, SYDE1, TAGLN, TBX3, TET2, TF, TFDP1, TFF3, TGFB1, TGFB2, TGFBR1, TGFBR2, TGFBR3, TGM1, THBS1, THY1, TIAM1, TIMP1, TJP1, TLE5, TLN1, TLR3, TMEM43, TNC, TNFRSF10B, TNFRSF12A, TNFSF10, TP53, TP63, TPM1, TPP2, TRAF2, TRAF6, TRIM16, TRIM28, TRIM31, TRIM50, TRIM62, TSG101, TUBB3, TUG1, TWIST1, UBAP2, UBE2C, UCHL1, USP11, USP9X, VASH1, VEGFA, VIM, VPS37A, VSTM2L, VTN, WDR5, WNT2, WT1, WWP1, WWTR1, XAF1, XIAP, XRCC5, YAP1, YWHAE, YWHAZ, ZBTB7A, ZEB2, ZG16B, ZKSCAN3, ZNF304

Column: Table2.xlsx-Table_S2-Table_S2_319_DEGs_between_cluster1_and_cluster2
Genes (318): AADAC, AADACL2, ABCA3, ACRBP, ADGRF1, ADGRG2, ADH7, AKR1B10, AKR1B15, AKR1C1, AKR1C2, AKR1C3, AKR1C4, ALDH3A1, ALOXE3, APCDD1L, APOBEC1, APOD, ASB5, ATP12A, ATP13A4, ATP6V0A4, B4GALT6, BAAT, BARHL2, BLID, BMP3, BNC1, BNIPL, C14orf132, C1orf116, C6orf15, C8orf88, CALB1, CALB2, CAPN6, CARD14, CARD18, CASP14, CBLC, CCDC190, CDSN, CEACAM6, CEACAM7, CEP126, CERS3, CFAP300, CFAP91, CHP2, CLCA2, CLDN17, CLDN20, CLEC18B, CLIC3, CNFN, COL22A1, COMP, COXFA4L2, CRCT1, CST6, CSTA, CWH43, CYP2C18, CYP2C19, CYP2C9, CYP4F11, CYP4F12, CYP4F2, CYP4F22, CYP4F3, CYP4F8, DCD, DEFB1, DEFB103A, DEFB103B, DEFB4A, DEFB4B, DHRS9, DMKN, DNAI2, DPY19L2, DQX1, DSC1, DSC2, DSC3, DSG1, DSG3, DSG4, DUOX2, ELF5, EPGN, EVPLL, F2RL2, FAM25A, FETUB, FGF2, FGFBP1, FGFBP2, FOXC2, FOXE1, FOXL1, FRMPD2, FUT2, GABRA5, GAGE10, GAGE12G, GAGE2A, GAP43, GDA, GDPD2, GJB2, GJB3, GJB4, GJB5, GJB6, GP9, GPR15LG, GPR45, GPRC5D, GPX2, GPX6, GRHL1, GRPR, GSC, H2BW2, HAL, HAMP, HAND2, HBEGF, HCAR3, HEPHL1, HOXA13, HOXC8, IGFL2, IL17C, IL1A, IL36B, IL36G, IL36RN, IL37, ISL1, ITGB1BP2, KCNA7, KCNK7, KCTD8, KLK11, KLK13, KLK14, KLK5, KLK6, KLK7, KLK8, KLK9, KPRP, KRT16, KRT23, KRT34, KRT6A, KRT6B, KRT6C, KRT75, KRT80, KRT9, KRTAP20-3, KRTDAP, LCE1C, LCE2B, LCE2D, LCE3B, LCE3C, LCE3D, LCE3E, LCN2, LDHD, LEP, LIPH, LIPK, LONRF2, LY6G6C, LYPD2, LYPD3, MAB21L1, MAB21L3, MLIP, MORN5, MPP4, MPZL3, MSLN, MUC15, MUCL1, NECAB1, NLRP10, NOTO, NPTX2, NUDT6, ONECUT1, OR10A6, OR4S1, OVOL1, P2RX3, P2RY1, PCDHAC2, PDZK1IP1, PEG10, PGLYRP3, PGLYRP4, PI3, PKP1, PLA2G3, PLA2G4D, PLA2G4E, PNLIPRP3, PNPLA1, POF1B, PPP1R9A, PPP2R2C, PRAC1, PRLR, PRR9, PRSS1, PRSS27, PTGER2, PTPRZ1, PTX3, PXMP2, RAB25, RAB38, RAB9B, RAET1E, RAMP1, RBP4, RDH12, REEP2, RHBDL3, RHOV, RLN2, RNASE7, RNF222, RNF39, RPTN, S100A12, S100A7, S100A7A, S100A9, S100P, SACK1A, SACK1B, SACK1C, SACK1E, SALL1, SCEL, SDCBP2, SDR9C7, SEMA3E, SERPINA9, SERPINB1, SERPINB10, SERPINB11, SERPINB12, SERPINB13, SERPINB2, SERPINB3, SERPINB4, SERPINB7, SH3GL2, SHISA3, SLC10A6, SLC28A3, SLC39A2, SLC6A14, SLCO1B1, SLCO1B3, SLPI, SLURP2, SMYD1, SOWAHB, SOX15, SPACA4, SPINK1, SPINK6, SPRR1A, SPRR1B, SPRR2A, SPRR2B, SPRR2D, SPRR2E, SPRR2G, SPRR4, ST6GALNAC1, STEAP4, STK33, STMN2, SULT1B1, SULT2B1, TBX20, TCN1, TGM1, TGM5, TINCR, TM4SF19, TMC5, TMEFF2, TMEM154, TMEM200A, TMEM45B, TMPRSS11A, TMPRSS11E, TMPRSS4, TNFRSF17, TRPV3, UGT1A1, ULBP2, UPK1B, VNN1, VSTM2L, WFDC12, WFDC5, WSCD1

Column: Table3.xlsx-Table_S3-Table_S3_1564_DEGs_expression_between_high-_and_low-risk_groups
Genes (1160): A2ML1, ABCA3, ABCA8, ABCC9, ABHD12B, ABI3BP, ACAA2, ACE, ACP3, ACP6, ACP7, ACRBP, ACSL5, ACSM5, ACTG2, ADAM22, ADAM28, ADAMDEC1, ADAMTS18, ADAMTS3, ADAMTSL3, ADD2, ADGRB1, ADGRF1, ADGRF4, ADGRG2, ADORA3, AGT, AHNAK2, AKAP12, AKAP5, AKR1C4, AKT3, ALDH1B1, ALDH3B2, ALKAL1, ALKAL2, ALOX5AP, ALOXE3, ALPK3, ALS2CL, ANGPT1, ANGPTL1, ANGPTL7, ANKRD24, ANKRD7, ANTXR1, ANXA1, ANXA3, ANXA6, AOC3, AP1S2, APOBEC1, APOBEC3G, APOD, APOE, AQP3, AREG, ARFIP2, ARG1, ARHGAP20, ARHGAP23, ARHGAP36, ARHGEF37, ARHGEF4, ARHGEF6, ARMCX2, ARMH2, ASB5, ASB9, ASPA, ASPG, ASPN, ATG9B, ATP12A, ATP13A4, ATP1B2, ATP23, ATP4B, ATP8B2, ATP8B4, AXIN2, AXL, AZIN2, B3GNT3, B4GALNT3, B4GALT6, BARHL2, BARX2, BATF3, BCAS4, BCHE, BDH2, BEND5, BEX1, BEX4, BHLHE41, BHMT2, BIN2, BLID, BMAL2, BMP3, BNIPL, BOC, BPI, BSPRY, C14orf132, C16orf89, C17orf67, C1QA, C1QTNF4, C1QTNF7, C1orf116, C1orf162, C22orf31, C3, C3AR1, C3orf70, C4A, C4B, C5, C6orf132, C6orf141, C8orf88, CA8, CABCOCO1, CACNG2, CAPN14, CAPN6, CARD14, CARD18, CARTPT, CASP14, CASQ2, CAVIN2, CBLC, CCBE1, CCDC102A, CCDC136, CCDC170, CCDC172, CCDC190, CCDC74A, CCDC74B, CCDC85A, CCIN, CCL15, CCL2, CCN2, CCN5, CCR1, CD163, CD163L1, CD164L2, CD177, CD200, CD226, CD24, CD28, CD302, CD53, CD84, CD93, CDA, CDCP1, CDH1, CDH19, CDHR1, CDK5R1, CDKN1A, CDS1, CDSN, CEACAM1, CEACAM6, CEACAM7, CEACAM8, CENPV, CERKL, CERS3, CES1, CFAP206, CFAP91, CFI, CFL2, CGRRF1, CHPT1, CHRNA3, CHST10, CIBAR1, CILP, CILP2, CKMT1A, CKMT1B, CLCA2, CLCA4, CLCN4, CLDN11, CLDN17, CLDN7, CLEC18B, CLEC1A, CLIC3, CLIC5, CLIP3, CLMP, CLU, CMKLR1, CMTM3, CMYA5, CNFN, CNN1, CNTN1, COL14A1, COL8A1, COL9A3, COLEC12, COMP, CORO2B, COXFA4L2, CPED1, CPQ, CPVL, CR1, CRB3, CRCT1, CRISPLD2, CRYBG2, CSAG1, CST1, CST2, CST6, CSTA, CSTB, CTHRC1, CTLA4, CTSH, CTSO, CWH43, CXCL12, CXXC4, CYBB, CYBRD1, CYP1B1, CYP27A1, CYP2C18, CYP2C19, CYP2C9, CYP2U1, CYP3A5, CYP4F22, CYP4V2, CYS1, CYSLTR1, DACT1, DACT3, DAO, DAPP1, DCD, DCHS2, DCLK1, DCUN1D3, DDIT4L, DDR2, DEFB103A, DEFB103B, DEFB4A, DEFB4B, DENND2C, DENND5B, DEPP1, DIO3, DIPK1C, DIRAS3, DISP2, DMBT1, DMD, DMKN, DNAI2, DNAJC15, DOCK10, DOK5, DPEP2, DPF3, DPY19L2, DPYSL2, DQX1, DSC1, DSC2, DSC3, DSG1, DSG3, DSP, DUOX1, DUOXA1, EBF4, EBI3, ECEL1, ECM1, ECRG4, ECSCR, EDN2, EDN3, EFEMP1, EFNB3, EHF, EID2B, ELF3, EMB, EMILIN2, EMP1, ENC1, ENPP2, ENPP4, ENPP5, ENPP6, EPB41L2, EPGN, EPHA2, EPHA3, EPHA7, EPHX3, EPHX4, EPN3, EPPK1, EPS8L1, ERO1A, ESRP1, ETV1, ETV5, EVA1B, EVC2, EVI2B, EVPLL, EXPH5, EZR, F13A1, F2R, F2RL2, F5, FAAP24, FABP5, FADS6, FAM120C, FAM124A, FAM135A, FAM13C, FAM171B, FAM227A, FAM229B, FAM25A, FAM3D, FAM43B, FAM47E, FAM47E-STBD1, FAXC, FAXDC2, FBLN5, FBXO43, FFAR4, FGF11, FGF2, FGF7, FGFBP1, FGFR3, FHL1, FIBIN, FIMP1, FKBP7, FLG, FN3K, FNDC1, FOLR3, FOSL1, FOXC2, FOXF1, FOXG1, FOXL1, FOXL2, FOXL2NB, FRMD3, FRMPD2, FRRS1L, FRZB, FUT2, FUT3, FUT5, FXYD6, FZD1, FZD7, FZD8, G6PC3, GAB3, GABRA5, GABRB2, GABRP, GALM, GALNT16, GALNT3, GAP43, GAREM2, GARIN4, GCNT1, GDA, GDPD2, GDPD3, GEM, GFOD1, GFPT2, GFRA3, GIMAP1, GIMAP1-GIMAP5, GIMAP2, GIMAP4, GIMAP5, GIMAP6, GIMAP7, GIMAP8, GJB2, GJB3, GJB4, GJB5, GJB6, GLB1L, GLIS2, GLT1D1, GMPR, GNG2, GNGT2, GOLGA6L7, GOLM1, GP9, GPR157, GPR15LG, GPR162, GPR34, GPR45, GPR62, GPR82, GPRASP2, GPRC5A, GPRC5D, GPX7, GRAMD1A, GRHL1, GRHL3, GRPR, GSC, GSDMA, GUCY1A1, GUCY1B1, GXYLT2, H2BW2, HAMP, HAND2, HCAR3, HCLS1, HEPH, HEPHL1, HES2, HESX1, HEY1, HGF, HHEX, HLA-DMA, HLA-DQB1, HLA-DQB2, HLA-DRA, HLA-DRB5, HMCN1, HMGB4, HOOK1, HOPX, HOXA13, HOXA5, HOXB9, HOXD8, HPCA, HPCAL4, HS3ST2, HSD17B11, HSPA12A, HSPB6, HSPB7, HTR2A, HTR2B, HVCN1, HYAL1, ICA1L, IFT57, IGF1, IGFBPL1, IGFL2, IGSF9B, IL12A, IL18, IL19, IL1A, IL1RN, IL20RB, IL2RA, IL31, IL33, IL36A, IL36B, IL36G, IL36RN, IL37, IRF6, IRF8, IRS2, ITGA1, ITGA4, ITGB1BP2, ITGBL1, ITM2A, IVL, IZUMO1, JAKMIP2, JAM2, JAM3, JAZF1, JUP, KBTBD11, KCNA7, KCNB2, KCND1, KCNE3, KCNG2, KCNJ8, KCNK2, KCNK6, KCNK7, KCNMB4, KCNT2, KERA, KHDRBS3, KIAA0408, KIAA1549, KIF5A, KIF5C, KL, KLF4, KLF5, KLF9, KLHDC1, KLHDC9, KLHL6, KLK11, KLK13, KLK4, KLK5, KLK6, KLK7, KLK8, KLK9, KPRP, KRT14, KRT16, KRT222, KRT33B, KRT34, KRT5, KRT6A, KRT6B, KRT6C, KRT74, KRT75, KRT80, KRT9, KRTAP19-7, KRTAP20-3, KRTAP4-7, KRTAP5-4, KRTAP5-5, KRTAP5-7, KRTAP9-1, KRTDAP, L3MBTL4, LAD1, LAIR1, LAIR2, LAPTM5, LARP6, LCE1C, LCE2B, LCE2D, LCE3B, LCE3C, LCE3D, LCE3E, LCN2, LCP2, LDB3, LDHD, LDOC1, LEF1, LEP, LGALSL, LGI2, LILRB1, LILRB3, LILRB4, LILRB5, LIPH, LIPK, LIX1L, LMOD1, LMTK3, LONRF2, LPAR3, LPAR4, LRFN5, LRRC18, LRRC25, LRRC3B, LRRC49, LRRC55, LRRK2, LRRTM1, LST1, LTBP2, LTK, LURAP1, LY6G6C, LYLDT1, LYPD2, LYPD3, LYPD6, MAB21L1, MAB21L3, MAB21L4, MAGEB6, MAGEC1, MAGED2, MAGEH1, MAL2, MALL, MAMDC2, MAN1C1, MAOB, MAP1A, MAP1B, MAP2K6, MAP9, MAPK4, MATN3, MEIG1, MEX3B, MGP, MICU3, MILR1, MINK1, MINPP1, MKX, MLIP, MLNR, MMP17, MNDA, MNMIP1, MORN4, MORN5, MOXD1, MPDZ, MPEG1, MPZL2, MPZL3, MRAS, MRGPRF, MROH6, MS4A4A, MS4A6A, MSC, MSLN, MSRB3, MTTP, MUC15, MUC6, MYBPC2, MYCN, MYH16, MYL9, MYMK, MYO6, MYOCOS, MYOT, N4BP2L1, NAP1L3, NCAM1, NCCRP1, NCKAP1L, NCOR2, NDN, NDRG1, NECAB1, NEO1, NES, NEURL1, NEUROD6, NEXN, NKX3-1, NKX3-2, NKX6-1, NLRP10, NLRP8, NME5, NMU, NOD2, NOTO, NOVA1, NPHP1, NPR2, NPTX2, NPY, NPY1R, NRK, NRROS, NRTN, NT5M, NTN4, NUDT10, NUDT11, NUDT6, NUTM2A, NXNL1, OCSTAMP, OGN, OLFM1, ONECUT1, OR10A6, OR10C1, OR1K1, OR2A4, OR2Z1, OR4D2, OR4S1, OR6C65, OR8B8, OR8U1, OSR1, OVOL1, P2RX3, P2RY1, P2RY12, P2RY14, P2RY2, PABPC5, PADI1, PAK3, PALD1, PALM, PARM1, PARP3, PCDH18, PCDH20, PCDHA13, PCDHAC1, PCDHAC2, PCDHB10, PCP4, PDE1A, PDE1C, PDE6B, PDGFC, PDK4, PDLIM3, PDZK1IP1, PEG10, PELI2, PENK, PGAM2, PGBD1, PGLYRP3, PGLYRP4, PGPEP1, PGR, PI16, PI3, PIP4P2, PKD2, PKP1, PLA1A, PLA2G2A, PLA2G3, PLA2G4D, PLA2G4E, PLA2G4F, PLA2G5, PLAC9, PLCB4, PLCL2, PLCXD3, PLEK, PLEKHN1, PLN, PMEPA1, PNMA2, PNMA3, PNOC, PNPLA1, PODN, POF1B, POPDC1, POPDC2, POU2AF3, POU3F1, PPIL6, PPP1R14C, PPP1R9A, PRAC1, PRG4, PRKAA2, PRKAR2B, PRND, PRPH2, PRR16, PRR33, PRR5L, PRR9, PRSS1, PRSS27, PRSS35, PSD, PTGER2, PTX3, PXMP2, PYGM, PYGO1, QPCT, RAB25, RAB38, RAB39A, RAB39B, RAB42, RAB9B, RAET1E, RAI2, RAMP1, RAMP2, RANBP3L, RAPGEFL1, RARRES1, RASAL1, RASGEF1C, RBM24, RBP4, RBPMS2, RCAN2, RDH12, REEP2, RETREG1, RFPL2, RGN, RGS18, RHBDL1, RHBDL3, RHCG, RHOU, RHOV, RIBC2, RIC3, RIMS1, RIPPLY3, RLN1, RLN2, RNASE2, RNASE4, RNASE6, RNASE7, RNF150, RNF175, RNF222, RNF39, RPTN, RSPO2, RSPO3, RTL3, RTL5, S100A12, S100A14, S100A7, S100A7A, S100A9, S100P, S1PR3, SACK1A, SACK1B, SACK1C, SACK1E, SACK1G, SALL1, SAMD15, SAMD9, SAXO2, SCARA3, SCCPDH, SCEL, SCG2, SCGB1D2, SCGB3A2, SCML2, SCN7A, SCNN1A, SCRG1, SCUBE3, SDCBP2, SDR9C7, SDSL, SEMA3E, SERPINB1, SERPINB10, SERPINB11, SERPINB12, SERPINB13, SERPINB2, SERPINB3, SERPINB4, SERPINB5, SERPINB7, SFRP1, SGCE, SH3BGR, SH3GL2, SH3RF2, SHC4, SHE, SHISA2, SHISA3, SHISAL2B, SHOX2, SIGLEC8, SIRT4, SLC10A6, SLC12A7, SLC14A1, SLC16A4, SLC28A3, SLC2A1, SLC2A12, SLC2A4, SLC38A11, SLC39A2, SLC41A2, SLC44A4, SLC44A5, SLC45A1, SLC46A3, SLC4A9, SLC5A1, SLC6A11, SLC6A14, SLC6A20, SLC7A10, SLC7A2, SLC8A1, SLCO1B1, SLCO1B3, SLCO2B1, SLIT2, SLITRK3, SLN, SLPI, SLURP2, SMAD9, SMARCA1, SMC1B, SMCO2, SMIM10, SMPX, SMTNL2, SMYD1, SNRPN, SNURF, SNX10, SORCS1, SOX15, SP5, SPACA4, SPARCL1, SPATA22, SPATA31C2, SPATA4, SPATA45, SPEF2, SPINK1, SPINK5, SPINK6, SPP1, SPRR1A, SPRR1B, SPRR2A, SPRR2B, SPRR2D, SPRR2E, SPRR2G, SPRR3, SPRR4, SPRY2, SPZ1, SRPRB, SSTR2, SSX4, SSX4B, ST6GAL1, ST6GAL2, ST6GALNAC3, STAB1, STARD3NL, STK33, STMN2, STOX1, STRIP2, STXBP6, SUCNR1, SULT2B1, SUSD3, SUSD5, SV2B, SYN1, SYNDIG1, SYNM, SYNPO2, SYT11, SYT17, TAC1, TACSTD2, TARM1, TASL, TBC1D3B, TBC1D3I, TBX5, TBXAS1, TCAF2, TCEAL1, TCEAL6, TCEAL7, TCF21, TCIM, TCN2, TCTN1, TENT5B, TET1, TEX101, TEX11, TFF1, TGFBR3, TGM1, TGM2, TGM3, TGM5, THAP10, THAP2, THBS4, TIMP1, TIMP3, TIMP4, TINCR, TIPE2, TLCD3B, TLE2, TLR4, TLR7, TM4SF19, TMC5, TMEFF2, TMEM100, TMEM121, TMEM121B, TMEM154, TMEM170B, TMEM176A, TMEM176B, TMEM198, TMEM200A, TMEM231, TMEM238L, TMEM265, TMEM40, TMEM45B, TMEM47, TMEM98, TMPRSS11A, TMPRSS11E, TMPRSS11F, TMPRSS4, TMSB15B, TMX4, TNFRSF1B, TNFSF12, TNFSF12-TNFSF13, TNFSF4, TNNT2, TNS2, TNS3, TP53AIP1, TPM2, TRIM7, TRMT9B, TRO, TRPC1, TRPC4, TRPV3, TSHB, TSPAN2, TSPYL5, TTC39A, TTC9, TTLL7, TXNIP, TYRP1, UBL4B, UCP2, UCP3, UGT3A2, ULBP2, UPP1, USP11, USP51, VAT1L, VCAM1, VCF2, VEPH1, VIP, VSIG2, VSIG4, VSNL1, VSTM2L, VXN, WASF3, WDR35, WDR88, WFDC12, WFDC2, WFDC5, WIF1, WNK3, WNT4, WNT7B, WSCD1, WSCD2, WTIP, XKRX, YIPF7, YOD1, ZAN, ZBED11, ZBED8, ZBTB10, ZC3H12A, ZCCHC13, ZCCHC24, ZDHHC15, ZEB1, ZFP14, ZNF185, ZNF385B, ZNF569, ZNF599, ZNF70, ZNF853, ZSCAN4
